Source: Rummagene, which extracts columns of genes from supplementary tables. Genes are given as human symbols even where the study used another organism, and not in the table's order.

Genes (11): CAMK2G, DIAPH3, FOXP2, LRFN5, MAPT, NPPC, OPRL1, PLEKHA1, PTCH1, SATB1, WDPCP
Column: PCN-78-783.nxml-Table_3-Gene; PCN-78-783-s005.xlsx-Table_S21-Gene_Mapped_in_OpenTarget

Genes (75): ADCY2, AGBL1, AK8, ANKK1, ANKS1B, APAF1, ASCC3, ASCL1, BAIAP2, C6orf118, CACNA1E, CARS1, CCDC68, CCDC92, CELF4, CIBAR1, CYSTM1, DCC, DIAPH3, DLST, ELAVL2, FAM120AOS, FARP1, FLOT2, FOXP2, GALNT2, GLIS3, IL21, ITIH3, LRFN5, MAPT, MDFIC, METTL15, MPO, MRM2, MSH6, MYO1H, NCAM1, NEFH, NPPC, NR2F1, NT5C2, NTM, OPRL1, PAX3, PAX6, PCDH9, PCLO, PLAU, PLCG1, PLEKHA1, PPP1R3B, PPP6C, PSORS1C1, PTCH1, RABGEF1, SATB1, SERGEF, SETBP1, SORCS3, SOX5, SOX6, SUDS3, TANK, TCF4, TENM2, TSNARE1, UTRN, VRK2, WDPCP, XKR9, ZCCHC7, ZMYND8, ZNF804A, ZNRF1
Column: PCN-78-783-s005.xlsx-Table_S11-Gene_Mapped_in_OpenTarget

Genes (53): AGBL1, AK8, ANKS1B, AP1B1, APAF1, BAIAP2, C12orf42, CACNA1E, CAMK2G, CARS1, CRHR1, DCC, DIAPH3, DIS3L2, DLST, DRD2, ELAVL2, FAM120A, FBXO11, FLOT2, FOXP2, GALNT2, GLIS3, HLA-B, LRFN5, MAD1L1, MDFIC, NT5C2, NTM, OPRL1, PAX5, PAX6, PCDH9, PCLO, PTCH1, SCAI, SERGEF, SETBP1, SORCS3, SOX5, SOX6, STK24, TACC2, TAOK3, TENM2, TMEM248, TSNARE1, UTRN, VRK2, WDPCP, ZMYND8, ZNF804A, ZNRF1
Column: PCN-78-783-s005.xlsx-Table_S11-Nearest_Gene

Genes (56): ANP32E, B3GLCT, BBX, CACNA1C, CACYBP, CD40, CHORDC1, DCT, DIAPH3, DUSP26, EMCN, ERI3, FAM120AOS, FES, FLOT2, FOXP2, HLA-C, IL21, ITIH3, JMY, KCNJ6, KCNMA1, LRFN2, LRFN5, MAD1L1, MAPT, MSH6, MSRA, NCAM1, NFIB, NPPC, NSMAF, NT5C2, NT5DC1, OPRL1, PAX3, PDIA4, PLCG1, PLEKHA1, PPP1R9A, PTCH1, PYDC2, RAB20, SATB1, SEC24C, SERGEF, SPACA3, TCF25, TCF4, TERF1, TNC, TSNARE1, TTBK2, TTC12, WDPCP, ZNF804A
Column: PCN-78-783-s005.xlsx-Table_S12-Gene_Mapped_in_OpenTarget

Genes (37): ASIC2, B3GLCT, BHLHE40, CACYBP, DIAPH3, DIS3L2, DRD2, EMCN, ERI3, FAM120A, FBXO11, FLOT2, FOXP2, FURIN, GPC6, HLA-B, KCNJ6, KCNMA1, LRFN2, MAD1L1, NT5C2, NT5DC1, OPRL1, PDIA4, PLEKHO1, PPP1R9A, PTCH1, RAB20, SERGEF, TACC2, TERF1, TSNARE1, TTBK2, VPS9D1, WDPCP, WNT3, ZNF804A
Column: PCN-78-783-s005.xlsx-Table_S12-Nearest_Gene

Genes (99): ADAM30, ADGRB3, AKAP11, ANKS1B, ANP32E, ARHGAP12, ASCL1, BBX, BCO2, BUD13, C19orf81, CACNA1C, CAMK2G, CCDC68, CCDC90B, CCDC92, CCZ1B, CD40, CELF4, CTDSPL, DCAF4, DCC, DIAPH3, DLST, EIPR1, ELAVL2, EMB, EXOC4, FAM120AOS, FANCL, FBXO21, FES, FLOT2, FOXO3, FOXP1, FOXP2, FUT8, GALNT2, GCGR, GLIS3, GPM6A, HLA-C, IFT172, IL21, INSIG2, ITIH3, JMY, KCNMA1, KHK, KLF10, KREMEN1, LRFN5, LRRN3, LSAMP, MAD1L1, MAGI2, MAN1A2, MAPT, MDFIC, MMAB, MSRA, MYO16, NAV3, NCAM1, NPPC, NR2F1, NSMAF, NT5C2, OLFM4, OPRL1, PAX3, PCDH20, PCLO, PLCL2, PTCH1, RALBP1, REEP3, SATB1, SERGEF, SETD6, SFXN1, SNCA, SORCS3, SOX5, TACC2, TCF25, TCF4, TGM5, TMEM158, TNR, TSNARE1, TTC12, TYW3, UTRN, WDPCP, ZCCHC7, ZMYND8, ZNF385D, ZNF804A
Column: PCN-78-783-s005.xlsx-Table_S13-Gene_Mapped_in_OpenTarget

Genes (62): ANKS1B, CELF4, CNOT1, CTDSPL, DCC, DIAPH3, DIS3L2, DLG2, DLST, DPF3, DRD2, EIPR1, ELAVL2, EMB, EXOC4, FAM120A, FLOT2, FOXO3, FOXP1, FOXP2, FURIN, GALNT2, GLIS3, GPM6A, KCNMA1, KREMEN1, LRFN5, LSAMP, MAD1L1, MAGI2, MAPRE3, MDFIC, MMRN1, MYO16, NAV3, NCAM1, NOTCH2, NT5C2, OPRL1, PAX5, PCLO, PLCL2, PLEKHO1, PSG1, PTCH1, REEP3, SERGEF, SORCS3, SOX5, SPATA33, SYT3, TACC2, TGM5, TNR, TSNARE1, TYW3, UBE3B, UTRN, WDPCP, WNT3, ZMYND8, ZNF804A
Column: PCN-78-783-s005.xlsx-Table_S13-Nearest_Gene

Genes (49): ACTN1, CACYBP, CD40, CDC123, CELF2, CELF4, CHORDC1, CTDSPL, DCC, DIAPH3, EMCN, EXOC4, FAM120AOS, FES, FLOT2, FOXP2, GOT2, H3-3A, LHFPL6, LRFN5, MAD1L1, MAGI2, MAPT, MDFIC, MN1, MPPED2, NCAM1, NPPC, PAX3, PCDH9, PCGF5, PCLO, PLAU, PLCL2, PLEKHA1, PTCH1, RAB20, RNF123, SATB1, SORCS3, TCF4, TENM2, TNFSF12, TSC22D2, TSNARE1, TTC12, TYW3, UBE2W, WDPCP
Column: PCN-78-783-s005.xlsx-Table_S14-Gene_Mapped_in_OpenTarget

Genes (34): CACYBP, CAMK1D, CAMK2G, CELF4, CHORDC1, CTDSPL, DCC, DIAPH3, DIS3L2, DRD2, EMCN, EXOC4, FLOT2, FOXP2, FURIN, IP6K1, LHFPL6, MAD1L1, MAGI2, MDFIC, PCDH9, PCGF5, PCLO, PHF2, PLCL2, PTCH1, RAB20, SDE2, SERP1, SORCS3, TACC2, TENM2, WDPCP, WNT3
Column: PCN-78-783-s005.xlsx-Table_S14-Nearest_Gene

Genes (30): ANKS1B, CTNNA2, DIAPH3, DTNB, EFCAB13, FLOT2, FOXP2, HLA-C, ITIH3, LMTK1, LRFN5, MAPT, MDFIC, MDFIC2, NPPC, NR2F1, OPRL1, PAX3, PAX6, PLAU, PLCL2, PLEKHA1, PSMG1, PTCH1, RASGRP1, SATB1, SORCS3, TSNARE1, TYW3, WDPCP
Column: PCN-78-783-s005.xlsx-Table_S15-Gene_Mapped_in_OpenTarget

Genes (24): ANKS1B, CAMK2G, CTNNA2, DIAPH3, DIS3L2, DTNB, FLOT2, FOXP2, HLA-B, HMGN1, ITIH3, LMTK1, LRFN5, MDFIC, NPEPPS, OPRL1, PAX6, PLCL2, PTCH1, RASGRP1, SORCS3, TACC2, WDPCP, WNT3
Column: PCN-78-783-s005.xlsx-Table_S15-Nearest_Gene

Genes (43): ADCY2, ANKK1, ASCC3, ASCL1, C6orf118, CACNA1E, CARS1, CELF4, CYSTM1, DCC, DLST, ELAVL2, FAM120AOS, FARP1, GALNT2, IL21, LRFN5, MAD1L1, METTL15, MICA, MSH6, MYO1H, NR2F1, NT5C2, PAX6, PCDH9, PIPOX, PLCG1, PPP6C, PTCH1, RABGEF1, SETBP1, SORCS3, SOX5, SOX6, SUDS3, TANK, TCF4, TENM2, VRK2, XKR9, ZCCHC7, ZMYND8
Column: PCN-78-783-s005.xlsx-Table_S16-Gene_Mapped_in_OpenTarget

Genes (31): C12orf42, CACNA1E, CARS1, CELF4, CNNM2, CYSTM1, DCC, DLST, DRD2, ELAVL2, FARP1, FBXO11, GALNT2, HLA-B, LRFN5, MAD1L1, PAX5, PAX6, PCDH9, PHF2, PIPOX, PTCH1, SCAI, SORCS3, SOX5, SOX6, TAOK3, TENM2, TPST1, VRK2, ZMYND8
Column: PCN-78-783-s005.xlsx-Table_S16-Nearest_Gene

Genes (29): ANKK1, ANP32E, B3GLCT, BBX, CACNA1C, CACYBP, CCDC68, CD40, DCT, EMCN, FES, HLA-A, IL21, ITIH1, JMY, KCNJ6, KCNMA1, LRFN2, MAD1L1, MSRA, NCAM1, NFIB, PYDC2, SERGEF, TCF25, TRIM64B, TSNARE1, TTBK2, ZNF804A
Column: PCN-78-783-s005.xlsx-Table_S17-Gene_Mapped_in_OpenTarget

Genes (18): B3GLCT, CACYBP, DRD2, EMCN, FURIN, GPC6, ITIH1, KCNJ6, KCNMA1, LRFN2, MAD1L1, NCAM1, PLEKHO1, SERGEF, TSNARE1, TTBK2, VPS9D1, ZNF804A
Column: PCN-78-783-s005.xlsx-Table_S17-Nearest_Gene

Genes (66): ADGRB3, AKAP11, ANP32E, ASCL1, BBX, BCO2, BUD13, CACNA1C, CCDC68, CCDC90B, CCDC92, CD40, CTDSPL, DCC, DLST, EIPR1, EMB, FAM120AOS, FBXO21, FES, FOXO3, FOXP1, FUT8, GALNT2, GARIN6, GPM6A, HLA-C, IFT172, IL21, ITIH3, JMY, KCNMA1, KHK, KLF10, LRRN3, LSAMP, MAD1L1, MAGI2, MAPT, MMAB, MYO16, NCAM1, NR2F1, NT5C2, OLFM4, PAX3, PCDH9, PCLO, PLCL2, RALBP1, SERGEF, SETD6, SNCA, SORCS3, SOX5, TCF25, TCF4, TGM5, TMEM158, TNR, TSNARE1, TTC12, UTRN, VRK2, ZCCHC7, ZNF804A
Column: PCN-78-783-s005.xlsx-Table_S18-Gene_Mapped_in_OpenTarget

Genes (41): ANKS1B, CNOT1, CTDSPL, DCC, DLG2, DRD2, EIPR1, EMB, FAM120A, FOXO3, FOXP1, FURIN, GALNT2, GPM6A, KCNMA1, LSAMP, MAD1L1, MAGI2, MAPRE3, MMRN1, MYO16, NCAM1, NT5C2, PAX5, PCDH9, PCLO, PLCL2, PLEKHO1, PROX2, PSG1, RALBP1, SERGEF, SORCS3, SOX5, SPATA33, TGM5, TSNARE1, UBE3B, UTRN, VRK2, ZNF804A
Column: PCN-78-783-s005.xlsx-Table_S18-Nearest_Gene

Genes (15): CD40, CHORDC1, DCC, EMCN, FAM120AOS, FES, FOXP2, MAD1L1, NCAM1, PAX3, RNF123, SORCS3, TCF4, TENM2, TTC12
Column: PCN-78-783-s005.xlsx-Table_S19-Gene_Mapped_in_OpenTarget

Genes (12): DCC, DRD2, EMCN, FES, FOXP2, MAD1L1, NAALAD2, NCAM1, PHF2, SORCS3, TENM2, TRAIP
Column: PCN-78-783-s005.xlsx-Table_S19-Nearest_Gene

Genes (5): KANSL1, MDFIC2, PLCL2, PSMG1, SORCS3
Column: PCN-78-783-s005.xlsx-Table_S20-Gene_Mapped_in_OpenTarget

Genes (9): CRHR1, DIAPH3, DIS3L2, FOXP2, LRFN5, OPRL1, PTCH1, TACC2, WDPCP
Column: PCN-78-783-s005.xlsx-Table_S21-Nearest_Gene

Paper: PMC11612548
